Paper: PMC12258815
Source: Rummagene, which extracts columns of genes from supplementary tables. Genes are given as human symbols even where the study used another organism, and not in the table's order.

Column: NXG-2024-100330.nxml-Table_2-Gene
Genes (25): CACNA2D2, CHD2, CLN5, COG5, DDC, EHMT1, GABRA2, GNAO1, GRIN2A, IER3IP1, KANSL1, KCNH5, KCNQ5, MEF2C, NRXN1, PAFAH1B1, PEX12, PNPO, PRICKLE2, RAI1, RBFOX1, RELN, SCN1A, SUMF1, TCF4
